Gene lists read by software from the paper's tables and supplementary files (Rummagene). Names were converted to human gene symbols, whatever the organism studied; row order is not kept.

Genes (8): CD48, CGB7, GDF15, MMRN1, MUC7, NOG, SEMG2, SMOC1
Column: ActaDV-105-42883.nxml-Table_I-Autoantigens

Paper: PMC11816293
